Source: Rummagene, which extracts columns of genes from supplementary tables. Genes are given as human symbols even where the study used another organism, and not in the table's order.

Genes (1274): ABCA12, ABCB5, ABCD2, ABHD12B, ABHD6, ACE, ACKR5, ACO1, ACO2, ACOX2, ACP2, ACSL4, ACTB, ACTR1B, ACTR2, ACVR1, ACVR1C, ACVR2A, ADAM19, ADAMTS18, ADAMTSL1, ADCY7, ADGRF4, ADH5, ADNP, ADORA1, ADRA2C, AGA, AHR, AKR1A1, AKT3, ALB, ALG12, ALX1, AMIGO1, ANAPC2, ANAPC7, ANGPT2, ANKDD1A, ANKFY1, ANKHD1, ANKK1, ANKRD13A, ANKRD17, ANP32D, ANXA2R, AOPEP, APEX1, APEX2, APLP1, AQP2, AREL1, ARF3, ARFGEF3, ARGFX, ARHGAP17, ARHGAP19, ARHGEF7, ARID1A, ARL11, ARL5A, ARL8A, ARL9, ARMC2, ARMCX5, ARV1, ASB17, ASB5, ASB9, ASGR1, ASH2L, ASIC1, ASNSD1, ATG12, ATG2B, ATG3, ATL3, ATM, ATMIN, ATP1B4, ATP2A2, ATP5F1C, ATP5MK, ATP5PB, ATP5PD, ATP6V1C1, ATP6V1G3, ATP8A1, ATPSCKMT, ATXN7L1, B4GALNT4, B4GALT4, BAG2, BANK1, BANP, BAP1, BCKDK, BCL10, BCL6, BCLAF3, BEND5, BET1, BLMH, BLTP3A, BMAL1, BMI1, BMPR1A, BNC2, BOLA3, BPNT2, BPTF, BRCA1, BRD2, BRD7, BRDT, BRI3BP, BRSK1, BST1, BTBD8, BTN3A3, BTRC, BUB1B, BZW1, C11orf65, C12orf56, C19orf12, C2orf42, C5orf22, C8orf33, C9orf57, CA12, CA13, CABP4, CACNA1C, CACNA1E, CACYBP, CALHM1, CAMK2A, CAPN1, CAPN5, CAPSL, CASK, CASP5, CBFA2T3, CBLL1, CCDC144A, CCDC158, CCDC172, CCDC190, CCIN, CCL4, CCNG1, CCNL2, CCSAP, CD4, CD53, CD69, CD80, CD83, CDC23, CDC27, CDC34, CDC42BPB, CDC50A, CDC5L, CDH10, CDH9, CDK13, CDK14, CDK19, CDK7, CDK9, CDKL2, CDKL5, CDKN1C, CDKN2A, CDKN2C, CEACAM1, CENPI, CENPK, CENPM, CEP57L1, CERS5, CERS6, CFAP20DC, CFAP74, CHCHD3, CHD1, CHD8, CHEK2, CHM, CHN1, CHRNB4, CHST11, CIAPIN1, CISD1, CKAP2, CKMT1A, CLDN22, CLEC12A, CLEC1B, CLEC5A, CLIC2, CLK2, CLPTM1, CLTRN, CMSS1, CMTM4, CMTR2, CNBD1, CNOT12, CNOT6L, CNP, CNTLN, COA1, COBLL1, COG6, COG7, COL21A1, COL4A4, COMMD3, COP1, COPS3, COPS6, COPS8, COX4I2, COX6A1, COX7B, COX7B2, COX8A, CPLANE1, CPLX1, CPLX2, CPSF7, CPT2, CRABP2, CREB5, CRLF2, CSGALNACT2, CSK, CSNK1A1, CSRNP3, CST7, CSTA, CSTF1, CTLA4, CTNNAL1, CTR9, CTRC, CTSC, CUEDC1, CUL7, CUL9, CUX1, CUX2, CWC27, CWF19L1, CXCL14, CXCL5, CXCL6, CXCL9, CYB561, CYB5A, CYB5R4, CYP24A1, CYP2C18, CYP4A11, CYP7A1, CYRIB, DAPK3, DARS1, DARS2, DBR1, DCAF5, DCANP1, DCBLD1, DCLRE1B, DCTN2, DCUN1D3, DDI2, DDX3Y, DDX59, DEFB107A, DEFB125, DEK, DENND2B, DENND4C, DERA, DFFB, DGAT2L6, DGKH, DHDDS, DHTKD1, DIP2B, DLG4, DLL1, DLX3, DMBT1, DMRT3, DNAAF10, DNAAF2, DNAI7, DNAJB9, DNAJC12, DNAJC28, DNAJC3, DNER, DOCK10, DQX1, DRD3, DSC2, DSTYK, DTNB, DTX4, DUSP1, DUSP11, DUSP3, DYNLT2, DYRK4, EEF1AKMT1, EFCAB14, EGFR, EGR1, EGR2, EIF1, EIF2AK2, EIF2AK4, EIF2B1, EIF4ENIF1, EIF5A, ELAVL3, ELF1, ELL, ELMOD2, ELP2, ELP4, EML5, EMP2, EMX2, ENTPD5, EPAS1, EPB41L1, EPB41L2, EPB41L4B, EPHB3, EPHX3, EPHX4, ERAL1, ERCC6, ERCC8, ERLIN1, ERMAP, ESR1, ETV1, ETV5, ETV7, EVA1C, EVI5, EXOC5, EXOC8, EXOG, EXT2, EYA3, F3, FABP2, FAF1, FAM117B, FAM120A, FAM171A1, FAM199X, FANCL, FAT4, FBXL13, FBXL5, FBXO11, FBXO15, FBXO16, FBXO21, FBXO24, FBXO31, FBXW10, FBXW5, FCHSD1, FCN2, FCRL1, FCRL5, FECH, FEZ2, FGF23, FGF7, FGFR1, FGFR4, FGG, FKBP1A, FKBP4, FKBP9, FLACC1, FLNA, FLRT2, FLT1, FMN1, FMR1, FNDC3B, FNIP1, FNTB, FOXRED2, FREM1, FRG1, FRMD7, FRMPD4, FSHR, FSTL1, FYN, FZD9, GABRB1, GABRB3, GALK2, GALNS, GALP, GARIN6, GBA3, GBP1, GBP4, GCC2, GCM1, GEM, GFRAL, GGH, GHRHR, GIMAP2, GINS2, GJA1, GLE1, GLMN, GLYATL2, GMIP, GNAT2, GNB4, GNG4, GNG7, GNRH1, GOLGA1, GOLGA7, GOLT1B, GOPC, GORASP2, GP2, GPAT4, GPATCH8, GPD1L, GPHA2, GPN1, GPR37, GPR63, GPR75, GPRASP3, GPRC5D, GPRC6A, GPX2, GRHL3, GRIK3, GRK2, GRSF1, GSE1, GSTCD, GTF2H3, GTF2IRD2, GTF3C2, GTSF1L, GUCY1B1, H3C6, H4C7, HACL1, HAGH, HAL, HAND2, HAP1, HBA1, HBZ, HCFC2, HDC, HEATR9, HECTD4, HECW1, HELQ, HEMK1, HERC3, HERC4, HERPUD1, HIPK4, HLF, HLTF, HMGB1, HMGCR, HMGCS2, HNMT, HNRNPA1, HNRNPH3, HNRNPLL, HOGA1, HOMER1, HOOK3, HOXA2, HS3ST3B1, HS3ST4, HS3ST5, HSD11B1L, HSD17B12, HSD17B2, HSD17B3, HSD17B6, HSD17B7, HSDL1, HSH2D, HSP90AA1, HSP90AB1, HSP90B1, HSPA6, HTRA2, IDH3A, IFI27L1, IFI27L2, IFT88, IKBKB, IL1RAP, IL20RA, IL23A, IL33, IL33R, IL36B, IL3RA, ILF3, INA, INO80E, INPP5A, INPP5D, IRAK4, IRF3, IRF9, IRX5, ITGB8, ITPR2, JADE2, JAK1, JAKMIP2, JAM3, JMJD1C, JPT1, KBTBD11, KCNA10, KCND2, KCNG3, KCNK6, KCNQ2, KCNS2, KCTD18, KDM2A, KHDRBS1, KHDRBS3, KIAA1328, KIF24, KIF25, KIF2A, KIF2B, KIFAP3, KIFC3, KIR2DL1, KIT, KLF3, KLF9, KLHL11, KLHL27, KLHL28, KLHL29, KLHL3, KLHL32, KLHL40, KLHL41, KPNA2, KRT82, LACRT, LAMB2, LAMC1, LAMP5, LARP1, LARP1B, LASP1, LATS2, LCK, LEFTY1, LEO1, LGALS13, LGALS3BP, LGTN, LIAT1, LIG3, LIMD1, LIMK2, LIN28B, LINGO1, LIPK, LMAN1, LMOD2, LMX1B, LONRF3, LPCAT2, LPIN1, LRAT, LRATD1, LRP1B, LRRC19, LRRC49, LRRC58, LRRIQ4, LRRN3, LRRTM4, LTK, LUZP1, LY96, LYN, LYRM1, LYZL6, MAGEA11, MAGEA9, MAGEC1, MANSC1, MAP2K5, MAP3K14, MAP3K2, MAP4, MAP7, MAPK10, MAPK13, MAPK14, MAPK1IP1L, MAPK6, MAPK8, MAPKAPK5, MARK4, MAST4, MASTL, MCAM, MCHR1, MCL1, MCM6, MELK, MEOX1, MEP1B, METTL22, METTL25B, MEX3C, MFF, MFNG, MGAM, MGRN1, MGST1, MGST3, MICAL2, MIEF1, MIS12, MKKS, MKNK2, MLH3, MLLT1, MLLT11, MLLT6, MLYCD, MPP4, MPZL3, MR1, MRAP2, MRE11, MRPL45, MRPL50, MRPL55, MRPL57, MRTFA, MS4A5, MS4A7, MSANTD2, MSTO1, MTARC1, MTERF1, MTF2, MTFR1L, MTFR2, MTIF3, MUC1, MUC17, MUCL3, MYEF2, MYF6, MYL1, MYLK, MYO3A, MYO9B, MYSM1, N4BP2L2, NAA15, NAA16, NAGLU, NAIP, NANS, NCBP2, NCK1, NCKAP1, NCOA2, NCOA3, NDNF, NDUFA1, NDUFA2, NDUFA9, NEDD8, NEGR1, NEK11, NEK9, NEMF, NFE2L1, NIBAN1, NIFK, NIP7, NKAIN3, NKAP, NLGN1, NLGN3, NLRC4, NLRP8, NME7, NPR3, NPRL3, NR0B2, NR4A1, NRAS, NRBP1, NRCAM, NRIP3, NRSN1, NRXN3, NSFL1C, NSUN7, NT5DC2, NTRK1, NUAK1, NUDT7, NUP188, NUSAP1, NYAP1, OAS1, OCM, OLA1, OLFM2, OPTN, ORMDL1, OSBP, OSMR, OSTC, OTUD7B, OXSR1, P2RY13, P4HA2, PAGE1, PAK1IP1, PALD1, PAMR1, PANX1, PARD3B, PARPBP, PAX2, PBRM1, PCDH18, PCDHGC4, PCGF3, PCGF5, PCK1, PCSK5, PDCD1LG2, PDE1B, PDE4B, PDE4DIP, PDHB, PDHX, PDIA5, PDLIM3, PDLIM5, PDXK, PDXP, PFKFB1, PFKFB2, PGAP6, PGM2, PGM5, PHF7, PHKA1, PHKB, PI3, PI4K2A, PI4K2B, PIAS1, PIGA, PIGV, PIK3AP1, PIK3R2, PIM2, PIP4P2, PIP5K1C, PIWIL2, PJA1, PJA2, PKIB, PKLR, PKN2, PLAT, PLCB4, PLEK, PLEKHA5, PLGRKT, PLK1, PLLP, PLOD2, PLOD3, PLS3, PLXNB2, PMP22, PNLIP, PNPLA7, POGK, POLE, POLG, POLR3F, PON3, POT1, PPARA, PPEF1, PPEF2, PPIF, PPIL1, PPM1E, PPM1F, PPP1R10, PPP1R9A, PPP2R5A, PPP2R5D, PPP4R3A, PREPL, PRF1, PRKAA2, PRKAB1, PRKD1, PRKDC, PROM1, PRRG1, PRRG4, PSD2, PSKH2, PSMB2, PTEN, PTGDR2, PTK6, PTP4A2, PTPN2, PTPN22, PTPN5, PTPN9, PTPRC, PTPRU, PWP1, PXYLP1, QPCT, QSER1, RAB11B, RAB15, RAB21, RAB23, RAB2A, RAB3C, RAB41, RAB8A, RABGAP1, RAD18, RAD23B, RAD51AP1, RAD54L, RAI14, RAI2, RALA, RALGAPB, RALYL, RAP2C, RARB, RASGEF1A, RASL11B, RAVER2, RB1, RBM15, RBM3, RBM38, RBM6, RBPMS, RCBTB2, RELN, REPS2, RFC5, RFTN2, RHAG, RHOBTB1, RIC8B, RIF1, RIOX2, RNASE8, RNASET2, RND2, RND3, RNF103, RNF125, RNF128, RNF135, RNF150, RNF167, RNF169, RNF17, RNF170, RNF213, RNF215, RNF41, RNF5, RNF7, RNGTT, ROCK1, ROPN1, ROR2, ROS1, RP1L1, RPH3AL, RPL26L1, RPL27A, RPL29, RPL35A, RPRD1B, RPS6KC1, RSBN1, RSPH1, RSRP1, RSU1, RTN1, RUBCN, RUFY2, SAE1, SAG, SAMD10, SAMD9, SAP30, SARM1, SC5D, SCAMP3, SCMH1, SCML4, SCP2D1, SCUBE2, SCYL3, SDHAF2, SDHD, SEC31A, SELENOP, SEMA3A, SEMA3B, SEMA6A, SENP2, SENP3, SENP7, SERAC1, SERINC1, SERINC3, SERP1, SERPINB8, SERPINC1, SFN, SFRP4, SFXN5, SH2D4A, SH3BGRL, SH3RF2, SLA, SLAMF6, SLC10A7, SLC14A1, SLC15A4, SLC16A12, SLC17A1, SLC17A3, SLC22A15, SLC24A3, SLC25A14, SLC25A24, SLC25A41, SLC27A2, SLC2A11, SLC30A7, SLC35A1, SLC35E2B, SLC37A3, SLC37A4, SLC38A1, SLC40A1, SLC41A2, SLC4A10, SLC4A5, SLC71A2, SLC9A5, SLCO1A2, SLITRK2, SLITRK3, SLX4, SMU1, SNAP29, SNAP91, SNCAIP, SNRK, SNTA1, SNTB2, SNX10, SOCS7, SOS2, SOX30, SPAG9, SPATA12, SPATA13, SPATA17, SPIN2A, SPO11, SPOCK1, SPRY2, SPTSSA, SQOR, SRL, SRMS, SRP68, SSR1, ST3GAL3, STAM2, STARD6, STAT3, STK10, STK16, STK32C, STK35, STKLD1, STOM, STRN, STT3B, STX5, STX7, STXBP4, SUMF2, SUMO2, SV2C, SWAP70, SYCE1, SYPL1, SYT1, SYT7, SYTL4, TAAR1, TAAR6, TAF11, TAF2, TANC2, TASP1, TBC1D24, TBP, TBR1, TBX5, TCF3, TCFL5, TCL1B, TCN2, TDRD3, TENM2, TEPSIN, TES, TESK1, TET2, TEX10, TEX30, TFB1M, TFRC, TGFB1, TGFBR1, TGFBR2, TGM5, THAP1, THPO, THRB, THRSP, THSD7A, TIA1, TIFA, TIFAB, TIMM9, TIPRL, TJP2, TK2, TLE2, TLL1, TLR7, TMC4, TMED3, TMEM143, TMEM165, TMEM167B, TMEM196, TMEM223, TMEM234, TMEM45A, TMPRSS2, TMTC4, TNFRSF11A, TNFRSF17, TNNI3K, TNRC18, TOP2B, TOP3B, TP53, TP53RK, TP63, TPD52L3, TPI1, TPP2, TPRG1, TPT1, TPTE2, TRAF2, TRHDE, TRIM16, TRIM49, TRIM5, TRIM52, TRIM65, TRIM67, TRIM8, TRIP12, TRIR, TRPC7, TRPM6, TSLIG3C, TTC3, TTC38, TTC39B, TTC7B, TTLL11, TTLL3, TTYH1, TWF1, TWF2, TXNDC8, TXNL4B, TYW3, UBA1, UBAC2, UBAP1, UBE2D2, UBE2L3, UBE2R2, UBE2V2, UBE3A, UBQLN2, UBTD2, UBXN4, UCHL5, UCKL1, UHMK1, ULK2, ULK4, UNKL, USP10, USP14, USP22, USP24, USP25, USP29, USP33, USP34, USP40, USP7, USP8, UTP20, VAMP3, VANGL2, VAPA, VASP, VENTX, VGLL3, VHL, VIP, VPS11, VPS26A, VPS37D, VRK2, VSIR, VWF, WDR17, WDR3, WDR77, WDR93, WEE1, WNK2, WSB1, WSB2, WT1, WWP2, XBP1, XIAP, XRCC4, YBEY, YBX2, YPEL2, YPEL4, YTHDF1, YTHDF3, ZBED1, ZBTB1, ZBTB10, ZBTB11, ZBTB16, ZBTB47, ZC3HAV1L, ZDHHC11, ZDHHC14, ZDHHC15, ZFAT, ZIK1, ZKSCAN2, ZMPSTE24, ZMYM5, ZNF107, ZNF12, ZNF157, ZNF18, ZNF180, ZNF197, ZNF200, ZNF22, ZNF223, ZNF239, ZNF256, ZNF264, ZNF282, ZNF287, ZNF32, ZNF324B, ZNF345, ZNF354A, ZNF366, ZNF396, ZNF444, ZNF461, ZNF479, ZNF532, ZNF551, ZNF558, ZNF562, ZNF563, ZNF583, ZNF611, ZNF764, ZNF785, ZNF786, ZNF791, ZNF862, ZNRF3, ZP2, ZPBP2, ZRANB2, ZSCAN9, ZSWIM7
Column: supp_31.19.1933_Supplemental_Tables_A35.xlsx-Table_S14-Unnamed_1
Caption: Supplemental Material

Paper: PMC5710139 (part 3 of 3)
